Paper: PMC13637474
Source: Rummagene, which extracts columns of genes from supplementary tables. Genes are given as human symbols even where the study used another organism, and not in the table's order.

Column: v1.xml-Table_1-Isolates; v1.xml-Table_2-Isolates
Genes (12): PSMD1 RPS26 RPS5 FAU RPS23 RPS25 RPS19 RPS28 RPS20 RPS29 RPS21 RPS24
